Paper: PMC5309787 (part 2 of 3)
Source: Rummagene, which extracts columns of genes from supplementary tables. Genes are given as human symbols even where the study used another organism, and not in the table's order.

Column: ncomms14262-s6.xlsx-identified_gene_fusions-Unnamed_4
Caption: Supplementary Data 4List of identified gene fusions in the OT cohort
Genes (172): ABAT, ABCB7, ACSL3, AEBP2, ANKFY1, ANKRD11, ANO6, AP1B1, APC, ARHGEF16, ARHGEF2, ARID1B, ARID4A, ARID4B, ASAP1, ATXN1, ATXN7L3, BAIAP2L2, BCL2L1, BCL9, BTAF1, CA13, CCDC91, CD81, CDK8, CHD2, CHD9, CLINT1, CTC1, CTCF, CYTH3, DACH1, DEAF1, DLG1, DROSHA, DYM, EIF3B, EML4, ENOPH1, ESF1, EXOC7, FBXO42, FDFT1, FGD4, FOXM1, FOXP1, FRK, GALNT9, GIGYF2, GOLGA7, GPAT4, GSN, GTF3C3, HBS1L, HELZ, HMGA2, HSD17B14, HSPG2, IFT52, IMPA2, INSR, ITGB4, ITSN1, JARID2, JMJD1C, JMJD8, KCNQ1, KCTD20, KDM6A, KIAA0319L, KIF13A, KIF16B, KLHL3, KMT2A, LDLRAD4, LRIG3, LSS, MARCHF7, MAST2, MBP, ME2, MECOM, MEX3C, MFSD6, MGAT4A, MGAT5, MIB1, MICALL2, MRPL22, MRPS35, MSI2, MTUS1, MYO5C, NANS, NAPEPLD, NCEH1, NCOR1, NEDD4, NF1, NFATC3, NFKBIZ, NKTR, NSD2, NUP153, PAN3, PCMTD2, PCYT1A, PIK3R1, PLCB1, PLEKHF2, POLA1, POLR1D, PPP2R1B, PPP6R3, PRKAR1B, PTGES3, PTK2, PTPRK, PTPRM, RAB11FIP1, RALY, RB1CC1, RERE, RIPK1, RNF128, RNMT, RPL21, RREB1, RUNX1, RUVBL1, SACK1D, SCARB2, SLC12A2, SLC44A1, SMAD4, SMARCD1, SMC5, SNX9, SPIDR, SRPK1, SS18, STK39, STX17, SUSD1, SUZ12, TAF15, TAF4B, TAOK1, TARBP1, TBL1XR1, TCF25, TFDP2, TMEM135, TNRC18, TP53, TRIM24, TRIO, TUBGCP3, TYRP1, UBE2N, USP12, USP8, WNK1, WNK2, XPO4, YTHDF3, ZC3H12A, ZMIZ1, ZMYM4, ZNF322, ZNF790, ZNRF3

Column: ncomms14262-s6.xlsx-identified_gene_fusions-Unnamed_5; ncomms14262-s5.xlsx-Combined_somatic_alterations-Unnamed_9; ncomms14262-s5.xlsx-Combined_somatic_alterations-Unnamed_71
Caption: Supplementary Data 4List of identified gene fusions in the OT cohort
Genes (130): ABAT, ADAM32, ADAP2, AHI1, AKAP13, AKAP19, ALG9, ALK, ANKRD2, ARHGEF10L, ARHGEF3, ARID4B, ASIC2, BCR, BRAF, CADM2, CAMTA1, CAPZB, CARS2, CASKIN1, CBX5, CCDC91, CD83, CDH2, CDX2, CERS6, CLEC2A, CNTRL, COL4A2, COL4A3, COX7A1, CPPED1, CRLF3, CTCF, CTNND2, DAB2IP, DCN, DHX35, DLGAP1, DLGAP3, EBF1, ECHDC1, EEIG1, EMP2, EMP3, FANCA, FBXL13, FGL1, FLT3, FZD3, GALNT17, GOLGA4, GPR139, GRID2, HRH4, HSP90AA1, IGDCC3, JPH3, KIAA0319, KLHL1, LACTB, LALBA, LCN6, LRP5, MACROD2, MAD1L1, MAGOHB, MAP3K20, MAPK14, MCM8, MMAA, MORC4, MRO, MRPS6, MYH15, MYO15B, MYOM1, NCEH1, NHEJ1, NPBWR1, OPRK1, OS9, OSGIN1, PCYT1B, PDE1C, PHACTR1, PHF11, PIBF1, PIGL, PIK3R3, PLA2G6, PLEKHA4, PLEKHA7, POLE, PRIM2, PSIP1, PXT1, RBM24, REEP5, RSPO2, RSPO3, SAMD10, SCARA5, SCN2A, SEMA4A, SERPINB9, SGPL1, SLC12A2, SLC27A6, SLC7A6, SLCO3A1, SMAD4, SOX5, SP1, SRP68, SS18, TBL1XR1, TEC, TEKT5, TFF2, TOX3, TSC22D2, TULP4, UCKL1, UMODL1, VWA3B, WNT4, XRN1, ZMAT4, ZMYM4

Column: ncomms14262-s6.xlsx-identified_gene_fusions-Unnamed_6
Caption: Supplementary Data 4List of identified gene fusions in the OT cohort
Genes (171): ABAT, ABCB7, ACSL3, AEBP2, ANKFY1, ANKRD11, ANO6, AP1B1, APC, ARHGEF16, ARHGEF2, ARID1B, ARID4A, ARID4B, ASAP1, ATXN1, ATXN7L3, BAIAP2L2, BCL2L1, BCL9, BTAF1, CA13, CCDC91, CD81, CDK8, CHD2, CHD9, CLINT1, CTC1, CTCF, CYTH3, DEAF1, DLG1, DROSHA, DYM, EIF3B, EML4, ENOPH1, ESF1, EXOC7, FBXO42, FDFT1, FGD4, FOXM1, FOXP1, FRK, GALNT9, GARS1, GIGYF2, GOLGA7, GPAT4, GSN, GTF3C3, HBS1L, HELZ, HMGA2, HSD17B14, HSPG2, IFT52, IMPA2, INSR, ITGB4, ITSN1, JARID2, JMJD1C, JMJD8, KCNQ1, KCTD20, KDM6A, KIAA0319L, KIF13A, KIF16B, KLHL3, KMT2A, LDLRAD4, LRIG3, LSS, MARCHF7, MAST2, MBP, ME2, MECOM, MEX3C, MFSD6, MGAT4A, MGAT5, MIB1, MICALL2, MRPL22, MRPS35, MSI2, MTUS1, MYO5C, NANS, NAPEPLD, NCEH1, NCOR1, NEDD4, NF1, NFATC3, NFKBIZ, NKTR, NSD2, NUP153, PAN3, PCMTD2, PCYT1A, PIK3R1, PLCB1, PLEKHF2, POLA1, POLR1D, PPP2R1B, PPP6R3, PRKAR1B, PTGES3, PTK2, PTPRK, PTPRM, RAB11FIP1, RALY, RB1CC1, RERE, RIPK1, RNF128, RNMT, RPL21, RREB1, RUNX1, RUVBL1, SACK1D, SCARB2, SLC12A2, SLC44A1, SMAD4, SMARCD1, SMC5, SNX9, SPIDR, SRPK1, SS18, STK39, STX17, SUSD1, SUZ12, TAF4B, TAOK1, TARBP1, TBL1XR1, TCF25, TFDP2, TMEM135, TNRC18, TP53, TRIM24, TRIO, TUBGCP3, TYRP1, UBE2N, USP12, USP8, WNK1, WNK2, XPO4, YTHDF3, ZC3H12A, ZMIZ1, ZMYM4, ZNF322, ZNF790, ZNRF3

Column: ncomms14262-s6.xlsx-identified_gene_fusions-Unnamed_10
Caption: Supplementary Data 4List of identified gene fusions in the OT cohort
Genes (130): ABAT, ADAM32, ADAP2, AHI1, AKAP13, AKAP19, ALG9, ALK, ANKRD2, ARHGEF10L, ARHGEF3, ARID4B, ASIC2, BCR, BRAF, CADM2, CAMTA1, CAPZB, CARS2, CASKIN1, CBX5, CCDC192, CCDC91, CD83, CDH2, CDX2, CERS6, CLEC2A, CLUH, CNTRL, COL4A2, COL4A3, COX7A1, CPPED1, CRLF3, CTCF, CTNND2, DAB2IP, DCN, DHX35, DLGAP1, DLGAP3, EBF1, ECHDC1, EEIG1, EMP2, EMP3, FANCA, FBXL13, FGL1, FLT3, FZD3, GALNT17, GOLGA4, GPR139, GRID2, HRH4, HSP90AA1, IGDCC3, JPH3, KIAA0319, KLHL1, LACTB, LALBA, LRP5, MACROD2, MAD1L1, MAGOHB, MAP3K20, MAPK14, MCM8, MMAA, MORC4, MRO, MRPS6, MYH15, MYOM1, NCEH1, NHEJ1, OPRK1, OS9, OSGIN1, PCYT1B, PDE1C, PHACTR1, PHF11, PIBF1, PIGL, PIK3R3, PLA2G6, PLEKHA4, PLEKHA7, POLE, PRIM2, PSIP1, PXT1, RBM24, REEP5, RSPO2, RSPO3, SAMD10, SCARA5, SCN2A, SEMA4A, SERPINB9, SGPL1, SLC12A2, SLC27A6, SLC7A6, SLCO3A1, SMAD4, SOX5, SP1, SRP68, SS18, TBL1XR1, TEC, TEKT5, TFF2, TOX3, TSC22D2, TULP4, UCKL1, UMAD1, UMODL1, VWA3B, WNT4, XRN1, ZMAT4, ZMYM4

Column: ncomms14262-s5.xlsx-Combined_somatic_alterations-Unnamed_8
Caption: Supplementary Data 3Combined list of alterations in the OT cohort
Genes (132): ABAT, ADAM32, ADAP2, AHI1, AKAP13, AKAP19, ALG9, ALK, ANKRD2, ARHGEF10L, ARHGEF3, ARID4B, ASIC2, BCR, BRAF, CADM2, CAMTA1, CAPZB, CARS2, CASKIN1, CBX5, CCDC192, CCDC91, CD83, CDH2, CDX2, CERS6, CLEC2A, CLUH, CNTRL, COL4A2, COL4A3, COX7A1, CPPED1, CRLF3, CTCF, CTNND2, DAB2IP, DCN, DHX35, DLGAP1, DLGAP3, EBF1, ECHDC1, EEIG1, EMP2, EMP3, FANCA, FBXL13, FGL1, FLT3, FZD3, GALNT17, GOLGA4, GPR139, GRID2, HRH4, HSP90AA1, IGDCC3, JPH3, KIAA0319, KLHL1, LACTB, LALBA, LCN6, LRP5, MACROD2, MAD1L1, MAGOHB, MAP3K20, MAPK14, MCM8, MMAA, MORC4, MRO, MRPS6, MYH15, MYOM1, NCEH1, NHEJ1, OPRK1, OS9, OSGIN1, PAN3, PCYT1B, PDE1C, PHACTR1, PHF11, PIBF1, PIGL, PIK3R3, PLA2G6, PLEKHA4, PLEKHA7, POLE, PRIM2, PSIP1, PXT1, RBM24, REEP5, RSPO2, RSPO3, SAMD10, SCARA5, SCN2A, SEMA4A, SERPINB9, SGPL1, SLC12A2, SLC27A6, SLC7A6, SLCO3A1, SMAD4, SOX5, SP1, SRP68, SS18, TBL1XR1, TEC, TEKT5, TFF2, TOX3, TSC22D2, TULP4, UCKL1, UMAD1, UMODL1, VWA3B, WNT4, XRN1, ZMAT4, ZMYM4

Column: ncomms14262-s5.xlsx-Combined_somatic_alterations-Unnamed_70
Caption: Supplementary Data 3Combined list of alterations in the OT cohort
Genes (173): ABAT, ABCB7, ACSL3, AEBP2, ANKFY1, ANKRD11, ANO6, AP1B1, APC, ARHGEF16, ARHGEF2, ARID1B, ARID4A, ARID4B, ASAP1, ATXN1, ATXN7L3, BAIAP2L2, BCL2L1, BCL9, BTAF1, CA13, CCDC91, CD81, CDK8, CHD2, CHD9, CLINT1, CTC1, CTCF, CYTH3, DACH1, DEAF1, DLG1, DROSHA, DYM, EIF3B, EML4, ENOPH1, ESF1, EXOC7, FBXO42, FDFT1, FGD4, FOXM1, FOXP1, FRK, GALNT9, GIGYF2, GOLGA7, GPAT4, GSN, GTF3C3, HBS1L, HELZ, HMGA2, HSD17B14, HSPG2, IFT52, IMPA2, INSR, ITGB4, ITSN1, JARID2, JMJD1C, JMJD8, KCNQ1, KCTD20, KDM6A, KIAA0319L, KIF13A, KIF16B, KLHL3, KMT2A, LDLRAD4, LRIG3, LSS, MACROD2, MARCHF7, MAST2, MBP, ME2, MECOM, MEX3C, MFSD6, MGAT4A, MGAT5, MIB1, MICALL2, MRPL22, MRPS35, MSI2, MTUS1, MYO5C, NANS, NAPEPLD, NCEH1, NCOR1, NEDD4, NF1, NFATC3, NFKBIZ, NKTR, NSD2, NUP153, PAN3, PCMTD2, PCYT1A, PIK3R1, PLCB1, PLEKHF2, POLA1, POLR1D, PPP2R1B, PPP6R3, PRKAR1B, PTGES3, PTK2, PTPRK, PTPRM, RAB11FIP1, RALY, RB1CC1, RERE, RIPK1, RNF128, RNMT, RPL21, RREB1, RUNX1, RUVBL1, SACK1D, SCARB2, SLC12A2, SLC44A1, SMAD4, SMARCD1, SMC5, SNX9, SPIDR, SRPK1, SS18, STK39, STX17, SUSD1, SUZ12, TAF15, TAF4B, TAOK1, TARBP1, TBL1XR1, TCF25, TFDP2, TMEM135, TNRC18, TP53, TRIM24, TRIO, TUBGCP3, TYRP1, UBE2N, USP12, USP8, WNK1, WNK2, XPO4, YTHDF3, ZC3H12A, ZMIZ1, ZMYM4, ZNF322, ZNF790, ZNRF3

Column: ncomms14262-s7.xlsx-Deleted_genes-Unnamed_5
Caption: Supplementary Data 5List of deleted genes in the OT cohort
Genes (1090): AANAT, ABCA7, ABCB11, ABHD15, ABHD3, ABHD5, ABL1, ACOX2, ACP4, ACSF2, ACSL6, ACTR3C, ACVR1, ACVR2A, ACVR2B, ACVRL1, ADAM10, ADAM2, ADAM9, ADAMTS17, ADAMTS2, ADAP2, ADARB1, ADD1, ADGRA1, ADGRD1, ADGRL2, ADGRL3, ADGRV1, ADNP2, ADRA2B, AFAP1, AFF1, AGBL1, AGBL4, AHCTF1, AHI1, AIM2, AKAP6, AKAP7, AKNA, ALDH1A2, ALDH1L2, ALG1L2, ALMS1, AMBP, AMMECR1, AMOTL1, AMY1C, AMY2A, AMY2B, ANKFY1, ANKK1, ANKRD30BL, ANKRD36, ANKRD36B, ANKRD36C, ANKRD62, ANKS1B, ANO6, ANXA8, ANXA8L1, AP1B1, AP2A2, APBA2, APBB2, APC, APOBEC3A, APOBEC3G, APPL2, AQP5, AR, ARAP3, ARB2A, ARHGAP11A, ARHGAP11B, ARHGEF1, ARHGEF16, ARHGEF3, ARHGEF35, ARHGEF4, ARL17A, ARL17B, ARPC5L, ARSB, ARSG, ART1, ASB5, ASCC3, ASPSCR1, ASXL3, ATAD5, ATG7, ATN1, ATP4A, ATP8B1, ATP9B, ATRIP, ATRX, BAHD1, BAIAP2, BANP, BCAP31, BCL2L13, BCL2L14, BCR, BDP1, BEAN1, BET1L, BLM, BMP2K, BORCS8, BORCS8-MEF2B, BRCA1, BRMS1L, BSN, BTAF1, BTNL3, BTNL8, C15orf40, C18orf54, C18orf63, C19orf44, C1QTNF1, C1R, C2CD2, C2CD4A, C8orf34, C9orf57, CABLES1, CABYR, CACNA1B, CACNA1D, CACNA1H, CADM2, CAMK2A, CAMTA1, CAPN8, CAPZA1, CARM1, CASZ1, CATSPER3, CATSPER4, CATSPERE, CBL, CCBE1, CCDC12, CCDC13, CCDC144A, CCDC174, CCDC68, CCDC85A, CCDC97, CCHCR1, CCNK, CCSER1, CCSER2, CD177, CD200, CD226, CD276, CD36, CD79B, CD81, CDC42EP3, CDC42EP4, CDCA8, CDH7, CDK12, CDR2, CDSN, CEL, CELA3B, CELF3, CELF4, CELF5, CELSR2, CEMIP, CENPH, CEP126, CEP128, CEP192, CEP72, CEP83, CERS1, CFAP46, CFAP65, CFH, CFHR3, CGNL1, CHCHD6, CHD2, CHODL, CHRNA3, CHRNA7, CHRNB2, CHRNB4, CHST11, CHST9, CILP, CIMAP1D, CLASP2, CLCA2, CLCN4, CLDN19, CLEC2A, CLEC3B, CLGN, CLK3, CLPTM1L, CLVS1, CLVS2, CNTN4, CNTN6, CNTNAP3B, COL16A1, COL24A1, COL6A1, COMMD6, COMP, COMT, COP1, COQ8A, CORO2A, CORO7, CORO7-PAM16, COX7A2, CPNE4, CPNE7, CPPED1, CR1, CRACD, CRAMP1, CRKL, CRMP1, CROCC, CRYZL1, CSK, CSMD1, CT45A1, CTCF, CTSC, CUL5, CUX1, CWC27, CWF19L2, CYP26B1, CYP2D6, CYP2J2, CYP4X1, DAB1, DCAF5, DCC, DCDC2, DCP1A, DDAH1, DDX25, DEFA1B, DEFB1, DEFB107B, DEFB109B, DENND1A, DEPDC1B, DGKD, DGKZ, DGLUCY, DHRS4L2, DHRS9, DHX30, DHX32, DIP2C, DIPK2A, DIS3L2, DISP1, DISP3, DLEC1, DLG3, DLGAP1, DLGAP2, DNAI1, DNAI2, DNPEP, DOCK3, DOCK8, DOK5, DOT1L, DPP10, DRC4, DRG2, DTX1, DUSP22, DVL2, EDA, EDIL3, EEA1, EEFSEC, EFNA5, EGFLAM, EIF4G3, ELOA2, ELP2, ENDOU, ENPP6, ENTPD4, EP400, EPHX1, EPN2, ERC2, ERI1, ERVK3-1, ESPNL, EVC, EVL, EXOC6, EXOG, EXOSC7, EXPH5, EZHIP, FAM107B, FAM184A, FAM194C, FAM222B, FAM86B1, FAM90A10, FAM90A26, FAM90A7, FANCD2, FANCD2OS, FANCI, FANK1, FARS2, FAXC, FBN3, FBXL17, FBXO10, FBXO25, FBXO33, FBXO42, FBXW2, FBXW5, FBXW7, FCGR3A, FCGR3B, FCSK, FDFT1, FFAR3, FGD3, FGF12, FGF13, FGF14, FGL1, FHIP1B, FHIT, FHOD3, FMN2, FOXP1, FRA10AC1, FRG1, FRMPD1, FRMPD2, FXR2, FZD3, G3BP2, G6PC3, GAB2, GABRB1, GAGE12C, GALNTL6, GAREM1, GAS7, GASK1A, GCLC, GFUS, GIGYF2, GLB1L2, GLMN, GLOD4, GLS, GLYCTK, GMDS, GNAO1, GOLGA6C, GOLGA8A, GOLGA8B, GOLGA8J, GOLGA8S, GORASP1, GOSR1, GPATCH2, GPBP1, GPR107, GPR179, GPRC5A, GPX3, GRAP, GREB1L, GRIK2, GRIN3A, GRM6, GRM7, GSTT4, GTF2H2C, GTF3C5, GUK1, HCN4, HDAC3, HDAC4, HEATR4, HERC6, HEXD, HK1, HLA-DQA1, HLA-DRA, HLA-F, HMBOX1, HMGXB3, HOMER2, HOXB3, HOXB4, HPCA, HPR, HPSE2, HS3ST4, HS3ST5, HSF5, HSPA1A, HSPA1B, HTR2C, HTRA3, HYDIN, HYLS1, IDO2, IFI35, IGDCC3, IGF2, IL15, IL1RAPL1, IL1RAPL2, IL27RA, IMP3, INPP5F, INPPL1, INS-IGF2, INTS9, INVS, IP6K1, IQCH, IQGAP2, ISLR2, ITGA2B, ITGAV, ITGB3, ITGB7, ITPR1, ITSN2, IZUMO4, JAG2, JAK1, JAK3, JAKMIP3, JAM3, JARID2, JMJD7, JMJD7-PLA2G4B, KALRN, KANSL1, KATNAL2, KAZN, KCNE4, KCNG2, KCNJ12, KCNMA1, KCNN2, KCNQ1, KCNT2, KCTD1, KCTD8, KDM4B, KDSR, KIAA0825, KIAA1328, KIF15, KIF26B, KIF4A, KIF5C, KIR2DL1, KIR2DL3, KIR2DL4, KIR2DS4, KIR3DL1, KIR3DL3, KLHL3, KLHL40, KLRC2, KLRC3, KRABD1, KRTAP4-8, KRTAP9-6, KRTCAP2, KYNU, LAMA1, LAMB4, LARGE2, LARS2, LCE1E, LCORL, LCP2, LDLRAD2, LDLRAD4, LEPR, LETM2, LGSN, LILRA6, LILRB3, LIMCH1, LIMS3, LIPI, LLGL1, LMLN, LMNA, LONRF1, LOXL2, LOXL4, LRCH2, LRP1, LRP2BP, LRP6, LRPAP1, LRRC37A, LRRC3B, LRRK1, LRRTM4, LSM3, LYRM4, LZTFL1, LZTS1, MACROD2, MAGI1, MAOA, MAP2K3, MAP2K4, MAP2K5, MAP3K1, MAP3K15, MAPK4, MAPKBP1, MAPT, MARK3, MARK4, MAST2, MAU2, MCTP1, MDGA2, ME2, MED22, MEF2B, MEGF11, MELK, METTL22, MGA, MIB1, MICU1, MIER2, MITF, MLXIP, MMEL1, MMRN2, MOB3A, MOCOS, MORF4L1, MPP4, MRNIP, MRPS22, MRPS35, MRPS6, MSR1, MSRA, MTDH, MTFMT, MTMR14, MTPAP, MUC1, MUC16, MUC2, MUC20, MX1, MYBPC2, MYH10, MYH13, MYO1C, MYO5A, MYO5B, MYO7A, MYRIP, NAA38, NAALAD2, NAALADL2, NAGA, NAGS, NAIP, NBEAL1, NBEAL2, NBPF1, NCAPG, NCOA7, NCOR1, NDUFAF2, NEGR1, NEIL1, NELL1, NEO1, NF1, NFATC2, NFIA, NFIB, NFX1, NHS, NKD1, NKD2, NKTR, NLK, NME7, NOAZFP, NOC4L, NOPCHAP1, NOTCH3, NPHP4, NR2C2, NR3C2, NREP, NRG1, NRG3, NRXN1, NRXN3, NSD2, NSD3, NSF, NSG1, NTM, NTPCR, NTRK1, NTRK3, NUMBL, NUP160, NUTM2B, OAZ2, OCLN, OPN1LW, OPN1MW, OR2Z1, OSBPL1A, OTOA, OTOG, OTUD7B, PAFAH1B1, PAK6, PAPLN, PAQR3, PAQR5, PARD3B, PARD6G, PBK, PCBD2, PCBP3, PCCA, PCDH1, PCDH11X, PCDH19, PCDH9, PCMTD2, PCNX2, PDE4D, PDE5A, PDE8A, PDPR, PEAK1, PEX14, PEX5L, PFKFB4, PGA3, PGRMC2, PIAS2, PIEZO2, PIGG, PIGZ, PIK3C3, PIK3R6, PIP, PIWIL2, PLA2G10, PLAC1, PLCD1, PLCXD1, PLEKHB2, PLEKHM2, PLGRKT, PLPP2, PLPPR3, PLXND1, PODN, PODXL2, POGZ, POLR2A, POLR2J, POT1, POTEA, POTED, POTEE, POTEG, POTEJ, PPFIBP1, PPFIBP2, PPIL2, PPIL6, PPIP5K1, PPP1R37, PPP1R3B, PPP2CB, PPP2R2B, PPP2R2C, PRAMEF12, PRAMEF5, PRAMEF6, PRB1, PRB2, PRDM16, PRICKLE2, PRIM2, PRIMA1, PRKAA2, PRKAR1A, PRKCB, PRKN, PRPS1, PRR20A, PRR4, PRSS38, PRSS50, PRXL2B, PSD3, PSG2, PSG4, PSG5, PSG6, PSG8, PSIP1, PSMB9, PSORS1C1, PTEN, PTPN23, PTPRD, PTPRF, PTPRM, PTPRN2, PTPRO, PTPRQ, PTPRU, PUDP, QTGAL, RAB11FIP1, RAB27A, RAB38, RAB3GAP2, RAD54L2, RAF1, RAG1, RALGAPB, RAN, RANBP1, RAP1GAP2, RAPGEF4, RASA1, RASA4B, RASAL2, RASGEF1C, RASGRF1, RBFOX1, RBFOX3, RBM5, RBMY1J, RCE1, RD3, RDH13, REC114, RECQL5, REEP3, RELCH, RERE, RFPL4A, RGL1, RGS12, RHOA, RIMBP2, RIOK2, RIT2, RNF121, RNF175, RNF31, RNFT2, RNPC3, ROBO2, ROCK1, ROR2, RORA, RPH3AL, RPS9, RPTOR, RRP8, RSPH14, RSPH3, RSRP1, RTL9, RTTN, RUNDC3B, RUNX1T1, RUVBL2, RXFP1, RYBP, RYR2, SACK1F, SACM1L, SAMD5, SAP30BP, SCAMP2, SCAPER, SCGB1C1, SCGB3A1, SDC3, SEBOX, SEC13, SEC61A1, SEMA3G, SENP5, SERGEF, SERHL2, SERINC2, SERPINB10, SERPINB11, SERPINB13, SERPINB5, SERPINB7, SESN1, SESTD1, SFRP2, SGCD, SGK3, SGSM3, SH2D4A, SHISA6, SHISA7, SHISAL2B, SIGLEC14, SIGLEC5, SIM2, SIRPB1, SLC10A7, SLC12A2, SLC13A2, SLC14A2, SLC16A10, SLC22A13, SLC25A26, SLC2A14, SLC35E2B, SLC38A12, SLC39A12, SLC4A3, SLC4A8, SLC66A2, SLC68A1, SLC6A19, SLC6A4, SLCO3A1, SMAD2, SMAD3, SMAD4, SMARCC1, SMDT1, SMG9, SMN1, SMOC2, SMPD2, SMPD3, SMURF2, SMYD4, SNAP47, SNAPC3, SNORC, SNRPD3, SNX1, SORCS2, SORL1, SOX7, SP140, SPACA5, SPAG11B, SPANXN2, SPATA31A6, SPATA6, SPATC1L, SPEG, SPEN, SPIRE2, SPON1, SPON2, SPTBN4, SQSTM1, SRGAP2, SRGAP3, SRPRB, SRRM2, SS18, SSBP4, ST14, ST3GAL3, ST6GALNAC3, ST8SIA3, STAR, STEAP2, STK17B, STK32B, STRC, STS, STX18, STX8, STXBP6, SUCLG2, SULT2A1, SUMF1, SUPT5H, SYNGAP1, SZT2, TACR3, TAF4B, TAFA5, TAS2R14, TBC1D22A, TBC1D3B, TBC1D3F, TBC1D5, TBCA, TBCD, TCAIM, TCF20, TCF7L2, TCTA, TDRD5, TEKT2, TENM3, TEX264, TEX28, TFDP1, TGM1, THBS2, THEMIS2, THOC3, THSD4, TIAM1, TIMM21, TIMM23B, TIMP2, TKT, TLCD3A, TLE4, TLL1, TLN2, TM9SF3, TMC6, TMEM179, TMEM185A, TMEM43, TMEM50A, TMEM74, TNFAIP1, TNR, TOP1MT, TP53, TP53I13, TP53TG3C, TPD52L1, TPH2, TPO, TPPP, TPTE, TRDMT1, TRIM33, TRIM36, TRIM48, TRIP12, TRMT11, TRPC5, TRPV3, TSC1, TSPAN11, TSPAN4, TSPAN9, TSPOAP1, TSR1, TTC27, TTC34, TTC39C, TUBGCP6, TVP23B, TXNL4A, TXNL4B, TYR, U2AF2, UBE2D2, UBE2D3, UBE3A, UBTD1, ULK2, UNC5B, UNC5D, UQCC3, UROC1, USP13, USP14, USP17L1, USP17L10, USP17L11, USP17L12, USP17L13, USP17L2, USP18, USP24, USP25, USP29, USP3, USP45, USP6, VDR, VEGFD, VMA12, VRK2, VTI1A, VWA5B1, VWA5B2, VWA7, WASHC2A, WDR25, WDR26, WDR48, WDR7, WDR82, WHR1, WIPI2, WLS, WSCD1, WWOX, XAB2, XKR6, YIF1B, ZAP70, ZBTB17, ZBTB20, ZBTB4, ZC3H7B, ZCCHC2, ZCCHC7, ZDHHC11, ZDHHC11B, ZDHHC21, ZFY, ZKSCAN3, ZMIZ1, ZNF10, ZNF268, ZNF280C, ZNF283, ZNF365, ZNF407, ZNF43, ZNF503, ZNF507, ZNF516, ZNF521, ZNF595, ZNF596, ZNF630, ZNF670, ZNF678, ZNF705B, ZNF705D, ZNF705G, ZNF717, ZNF721, ZNF804A, ZNF90, ZNG1A

Column: ncomms14262-s7.xlsx-Deleted_genes-Unnamed_6
Caption: Supplementary Data 5List of deleted genes in the OT cohort
Genes (1073): AAGAB, ABCA1, ABCA6, ABCC3, ABCC4, ABHD16A, ABHD6, ABLIM2, ABO, ABR, ABTB1, ACER3, ACP5, ACSBG1, ACTR1A, ACVR1B, ADAM18, ADAM2, ADAM22, ADAM32, ADAMTS10, ADAMTS17, ADAMTS19, ADAMTS2, ADAMTS6, ADAR, ADCY4, ADGRA2, ADGRB3, ADGRV1, ADNP2, ADRA1A, AEN, AFAP1, AGAP1, AGBL4, AGO3, AGPAT5, AIF1L, AJAP1, AKT1, AKT3, ALDH5A1, ALG1L2, ALG3, ALOX12, ALPK2, AMFR, AMY1C, ANK1, ANK3, ANKDD1A, ANKRD2, ANKRD36, ANKRD36B, ANKRD36C, ANKS1B, ANP32A, AP1B1, AP2A2, AP3B1, AP3B2, AP3D1, APC, APCDD1, APOBEC3A, APOBEC3H, APOH, APTX, AQP6, ARB2A, ARFIP1, ARHGAP11A, ARHGAP11B, ARHGAP15, ARHGAP17, ARHGAP19, ARHGAP25, ARHGAP45, ARHGEF25, ARHGEF5, ARID1B, ARID4B, ARL17A, ARL17B, ARNT2, ARSB, ARVCF, ASAH2, ASAH2B, ASB13, ASCC3, ASPA, ATAD3B, ATG5, ATM, ATP1B2, ATP5PF, ATP8B1, ATP9B, ATPAF2, BACH1, BCAS3, BCL2, BCR, BDH1, BIN1, BLTP1, BMP8B, BMPR2, BRD9, BRF1, BSPH1, BTBD2, BTD, BTNL3, BTNL8, C16orf96, C17orf78, C18orf63, C1D, C22orf39, C2CD2, C3orf22, C4B, C8A, CACNB2, CADM3, CALHM1, CAMTA1, CANT1, CAPN8, CARS1, CASK, CASZ1, CATSPER2, CATSPERT, CAV3, CCDC13, CCDC144A, CCDC171, CCDC174, CCDC178, CCDC33, CCDC71, CCDC85A, CCDC85C, CCDC91, CCHCR1, CCSER1, CCSER2, CD226, CD74, CD99, CDC14A, CDC42BPA, CDC42BPB, CDC73, CDH13, CDH20, CDK5RAP2, CDKAL1, CDKN2A, CDYL2, CELA3A, CELA3B, CELF4, CELSR2, CEP128, CEP83, CERS6, CFAP410, CFAP52, CFAP61, CFHR1, CFHR2, CHEK1, CHERP, CHID1, CHLSN, CHMP1A, CHODL, CHRM3, CHRNA7, CHRNB4, CHST13, CHST14, CHSY1, CKAP2L, CLBA1, CLDN12, CLEC18C, CLPB, CNGA1, CNKSR2, CNOT2, CNOT6, CNR2, CNTLN, CNTN4, CNTNAP3, CNTNAP3B, COBLL1, COG4, COL24A1, COL8A2, COP1, COPE, COQ8B, CORO6, CPS1, CRB1, CSF1R, CSMD1, CSRNP1, CT55, CTC1, CTDP1, CWF19L2, CYB5D1, CYB5R2, CYBC1, CYP2A7, CYP2D6, CYP4F3, DAB1, DAP, DAZ3, DBNDD1, DCAF1, DCAF5, DCC, DCDC2, DCHS1, DCHS2, DCLRE1C, DCP1A, DDAH1, DDTL, DEFA1B, DEFB107B, DEFB109B, DENND2B, DENND4C, DENND6B, DGCR6, DGCR6L, DHRS7B, DHX32, DIAPH3, DIS3L, DIS3L2, DISP3, DLG3, DLGAP1, DLGAP2, DLGAP3, DMD, DNAAF4, DNAH5, DNAJA1, DNAJB4, DNAJC10, DNAJC24, DOCK3, DPY19L3, DRD2, DSCAM, DSCAML1, DTHD1, DTNBP1, DTX3, DUS1L, DUSP22, DUSP8, DVL1, DVL2, EDC3, EDF1, EFCAB13, EFNA5, EGLN3, EIF4G3, EIPR1, ELOA2, ELOB, EML5, ENPP7, ENTREP2, EP400, EPHA10, EPHA3, EPHB1, EPN1, EPN2, ERC2, ERI1, ERICH1, ERLIN2, ETFA, EVPLL, EXD3, EXOC3, EXOC6B, EXOC7, EXTL3, EYS, F13B, FAF1, FAM13B, FAM163A, FAM168B, FAM184A, FAM53B, FAM86B2, FAM90A10, FAM90A18, FAM90A26, FAM90A7, FAM90A9, FANCD2, FANCL, FANK1, FASN, FAT1, FBRSL1, FBXL17, FBXO16, FBXO25, FBXW10B, FBXW12, FBXW7, FBXW8, FCAR, FCER2, FDFT1, FGD5, FGF13, FGFR1, FHIP1A, FHIT, FHOD3, FILIP1, FLII, FLT4, FOXN1, FOXN3, FRA10AC1, FRG2B, FRK, FRMPD2, FZD3, GABRB1, GAGE1, GAGE4, GALNT15, GALNT9, GALNTL6, GALR2, GARIN5A, GAS7, GATA2, GBF1, GDAP2, GDPD4, GEMIN4, GIGYF2, GIMAP7, GIPC2, GOLGA8A, GOLGA8B, GOLGA8G, GOLGA8H, GOLGA8J, GOLGA8N, GOLGA8T, GPBP1, GPC5, GPR132, GPR42, GPR68, GRAMD1B, GRAP, GRAPL, GRID2, GRIK2, GRIK3, GRM4, GSE1, GSN, GSTT1, GSTT4, GTF2F2, GTF2H2C, GTPBP1, GYG2, GYPB, HDAC2, HDAC5, HEATR4, HECTD2, HECW2, HERC2, HERC6, HEXA, HID1, HIGD1A, HIVEP3, HLA-DRB5, HMBOX1, HPS1, HPSE2, HS3ST3A1, HSD17B11, HSPA1B, HUWE1, HYI, IARS2, IBA57, IFITM10, IFT43, IGDCC4, IGF2, IGSF3, IGSF9B, IL1RAPL1, IL1RAPL2, IL27RA, IL4, IL5RA, ILKAP, IMMP2L, INPP5A, INSL3, INTS9, IP6K1, IP6K2, IRF2, ISY1, ISY1-RAB43, ITFG1, ITGAV, ITGB5, ITPKB, ITPR1, ITSN1, JMJD7, JMJD7-PLA2G4B, JPH4, KANK2, KATNAL2, KAZN, KCNG2, KCNIP1, KCNIP3, KCNN2, KCNQ1, KDELR3, KDM4C, KHDRBS1, KIAA1328, KIF26B, KIF4A, KIF5C, KIR2DL1, KIR2DL3, KIR2DL4, KIR2DS4, KIR3DL1, KIR3DL2, KIR3DL3, KISS1R, KITLG, KIZ, KLC3, KLHL28, KLHL3, KLKB1, KLRC1, KPNA5, KRABD1, KRTAP2-4, KRTAP4-12, KRTAP5-11, KRTAP9-7, LAMA1, LAMA2, LAMB4, LANCL3, LAPTM4B, LARGE1, LCE1D, LDB3, LDLRAD4, LEPR, LETM1, LIAT1, LILRA6, LILRB3, LIMD1, LIPF, LMAN1L, LMTK1, LOC107984876, LOXHD1, LPCAT1, LRFN4, LRRC37A, LRRC37A3, LRRTM3, LSM12, LSS, LTN1, LYPD6, LYRM4, MACROD2, MADCAM1, MAGI1, MAK, MALRD1, MAML3, MAN2B2, MAN2C1, MAP2K3, MAP2K4, MAP2K5, MAP3K1, MAP4, MAPK4, MAPK6, MARCHF3, MBD3L3, MBP, MC1R, MCAM, MCTP1, MCU, MDGA2, ME2, ME3, MED13L, MEGF6, MESD, MEX3C, MFAP2, MGA, MICAL1, MICU1, MIER2, MLLT3, MMRN2, MOB2, MOCOS, MORF4L1, MPPED1, MRTFA, MSLN, MSR1, MSRA, MTF1, MTMR7, MTUS1, MUC20, MUC22, MUC4, MUC5AC, MUC6, MX1, MXD3, MXRA5, MYD88, MYH13, MYL3, MYO15B, MYO18A, MYO1D, MYO5B, MYOM2, NAA38, NAGA, NAIP, NALF1, NAP1L4, NAV2, NBEAL1, NBPF1, NBPF6, NBR1, NCAPD3, NCOA7, NCOR1, NCOR2, NDUFA10, NFAM1, NFATC1, NFIA, NFIB, NGEF, NHEJ1, NHS, NIBAN1, NICN1, NIPAL1, NKAIN2, NLK, NME7, NMUR1, NOAZFP, NOMO2, NOP14, NOTCH2, NPAS2, NPHP4, NPR1, NPTXR, NR2C2, NR3C2, NR6A1, NRG1, NRG2, NRP2, NSD3, NSF, NT5DC2, NT5DC4, NTAN1, NTM, NTN1, NUMA1, NUMB, NUP98, NUTM2D, NXN, NXPH4, OBSL1, OCA2, OCLN, OGDHL, OLFM3, OPCML, OPN1MW2, OPN4, OR4E1, OR4N2, ORC4, OSBPL10, OSBPL8, OTOA, OXSR1, OXTR, P3H1, PACRG, PALD1, PAQR5, PARD6G, PARG, PARN, PATJ, PC, PCBP3, PCDH11Y, PCDHA10, PCDHA3, PCDHA4, PCDHA5, PCDHA6, PCDHA7, PCDHA8, PCDHA9, PCDHB15, PCGF5, PCLO, PCSK6, PDCD6IP, PDE4D, PDE6D, PDLIM5, PDXDC1, PEAK1, PEX6, PFKM, PGA4, PGA5, PHB2, PHF21A, PHF7, PHLPP1, PIAS2, PIEZO2, PIK3R3, PIPOX, PKD1, PLA2G4B, PLCB1, PLCXD1, PLEKHA2, PLEKHH1, PLLP, PLXNC1, PML, POC1A, PODXL2, POLDIP2, POLE2, POLR2J2, POMGNT2, POTEA, POTEB, POTEC, POTEE, POTEF, POTEH, POTEI, POTEM, POU5F1, PPFIBP1, PPIP5K1, PPP1R12B, PPP1R3A, PPP1R7, PPP2R2B, PPP2R2C, PPP3CA, PPP6R1, PRAMEF4, PRAMEF6, PRB1, PRB2, PRC1, PRDM16, PRDM7, PREB, PRELID3A, PRICKLE2, PRIM2, PRIMA1, PRPSAP2, PRR16, PRR20A, PRR20E, PRR4, PRSS50, PSD3, PSG9, PSORS1C1, PTEN, PTPN20, PTPRG, PTPRM, PTPRU, PUDP, PXDN, QRICH1, QTGAL, RAB11FIP4, RAB24, RAB43, RALGPS2, RAP1GAP2, RAPGEF1, RAPGEF4, RARG, RASAL2, RASGEF1A, RBFOX1, RBFOX3, RBM6, RBPMS, REEP5, RERE, RET, REV3L, RGMA, RHBDF2, RHBDL3, RHD, RHOU, RIIAD1, RIMS1, RIT2, RMI2, RND2, RNF122, RNF212, RNF43, RNFT2, RNLS, RNMT, ROCK1, RP1L1, RPS6KA2, RPS6KC1, RPS9, RPUSD2, RSRP1, RTL6, RTTN, RUFY1, RUNX1, S100Z, SACK1G, SAGE1, SASH1, SATB1, SCAP, SCAPER, SCARA5, SCGB2B2, SCML1, SCN10A, SCN2A, SCN4A, SCOC, SDC3, SEMA7A, SENP5, SERHL2, SERPINB11, SERPINB13, SERPINB7, SESTD1, SETBP1, SETD2, SETD5, SETX, SEZ6, SF3A2, SGCD, SGCZ, SGTA, SH3BGR, SH3PXD2A, SH3RF2, SHD, SHF, SHISA5, SHISA6, SHISAL2B, SIGLEC14, SIGLEC15, SIGLEC5, SIRPB1, SIRT3, SLC12A2, SLC12A7, SLC14A2, SLC1A7, SLC22A13, SLC23A3, SLC25A48, SLC27A6, SLC39A12, SLC39A14, SLC41A2, SLC4A1, SLC5A10, SLC66A2, SLC6A12, SLC7A2, SLC7A6, SLC7A8, SLC9A1, SLCO1B3, SLCO4C1, SLF1, SMAD2, SMAD3, SMAD4, SMG6, SMIM20, SMTNL2, SND1, SNRNP40, SORBS2, SORCS1, SORCS2, SOX7, SP140L, SPACA5B, SPAG11B, SPATA17, SPATA22, SPATA31A6, SPEN, SPIRE1, SPOCD1, SPRN, SPTBN5, SRGAP3, SRP19, SS18, SSBP2, STAG2, STIMATE, STIMATE-MUSTN1, STK32B, STRC, STRN4, STT3A, STX18, SUCLG2, SUMF1, SUN2, SYCP2L, SYN2, SYT12, TANC2, TAS2R14, TBC1D16, TBC1D2, TBC1D2B, TBC1D3, TBC1D3C, TBC1D3F, TBC1D3G, TBC1D3H, TBC1D5, TBC1D9B, TBL1Y, TCF20, TCF4, TCF7L2, TDO2, TDRP, TEF, TENM3, TERT, TEX28, TFDP1, TFPI, TGM7, THBS3, THEMIS2, THSD4, TIAM1, TIMM29, TKTL1, TMC8, TMCC3, TMEM14B, TMEM18, TMEM185A, TMEM50A, TMEM54, TMEM63A, TMPRSS13, TMPRSS15, TMTC4, TNFAIP2, TNFRSF10C, TNFRSF11A, TNIP1, TNK2, TNRC18, TNXB, TOGARAM1, TOLLIP, TOM1L2, TOP3B, TP53BP2, TP53TG3C, TPP2, TRANK1, TRAPPC8, TRIM2, TRIM36, TRMT11, TRNT1, TRPC5, TSBP1, TSPAN15, TSPAN7, TTC19, TTC34, TTYH2, TUBGCP2, TUBGCP6, TUSC3, TXNL4A, UBE2G1, UBE2L3, UBL7, UCHL3, UIMC1, ULK2, ULK4, UNC13B, UNC5D, UQCC5, UQCRC1, USH2A, USP11, USP17L1, USP17L2, USP22, USP24, USP29, USP3, USP6, USP9X, UTP6, VARS1, VAV3, VCL, VCX, VDR, VGLL4, VILL, VIPR1, VPS53, VWA5B1, VWCE, WDFY3, WDR1, WDR47, WDR7, WDR90, WFS1, WHRN, WNK2, WRAP73, WWOX, XCR1, XG, XKR3, XKR6, XPC, XYLB, YJU2, YPEL1, ZACN, ZBED4, ZBTB17, ZBTB7C, ZC3H11A, ZDHHC11, ZFAND3, ZFP91, ZFPM1, ZFR2, ZFY, ZMAT4, ZMAT5, ZMYM1, ZNF146, ZNF18, ZNF185, ZNF229, ZNF232, ZNF233, ZNF235, ZNF257, ZNF407, ZNF429, ZNF516, ZNF519, ZNF521, ZNF565, ZNF595, ZNF596, ZNF627, ZNF670, ZNF695, ZNF705B, ZNF705D, ZNF705G, ZNF717, ZNF718, ZNF737, ZNF804A, ZNF875, ZNF91, ZNF98
